Source: Rummagene, which extracts columns of genes from supplementary tables. Genes are given as human symbols even where the study used another organism, and not in the table's order.

Genes (9): PSMA6 SPDYA PNPT1 SLC25A26 PRORP LONP1 MTPAP PLOD1 TRMT61B
Column: 42003_2020_Article_879.nxml--SNP_location
Caption: thought to stabilise the secondary structure of the corresponding mt-tRNA sequences within the mitochondrial transcriptome**2**  Regression analyses between methylation level at mitochondrial tRNA P9 sites and expression of its 5ʹ mRNA, in whole blood datasets5ʹ mRNAMT-RNR1MT-RNR2MT-ND1MT-ND2MT-CO2MT-CO3MT-ND3MT-ND4MT-CYB

Genes (7): MT-ND4 MT-ND1 MT-CO2 MT-ND2 MT-CO3 MT-CYB MT-ND3
Column: 42003_2020_Article_879.nxml--Unnamed_1

Paper: PMC7101319
